Paper: PMC3408577 (part 10 of 10)
Gene lists read by software from the paper's tables and supplementary files (Rummagene). Names were converted to human gene symbols, whatever the organism studied; row order is not kept.

Column: NIHMS382267-supplement-4.xls-ER2_Upregulated-Gene_Symbol
Caption: we profiled the ER1-3 sublines as compared to parental HCC827 cells by genome-wide microarrays (**Supplementary Table 3**)
Genes (663): SORBS2 GXYLT2 SDC2 NOS1 PRAF2 GDA TMTC1 ADAMTS12 METRN GPC1 SULF2 PRKAR2B DOCK10 NHERF2 AIFM2 SERINC2 FRAS1 FOXC1 CYSLTR1 PDE4D CHGB ST8SIA4 IL6 DGAT2 SULF1 APOE WT1 FKBP11 SIPA1L2 MAF GLIPR2 TIMP3 CACNA2D4 FPR1 GSTM4 WNT6 RNF144A PEG10 EPPK1 SMOC1 HACD1 SV2A INHBA KCNMB4 EIF1AY WNT5A TNS1 ABCG1 CDON PDE8B IL2RG ERAP1 C1S ACTG2 FBLN1 AMFR BCO2 TNFAIP3 PRSS23 CELSR2 FOXR2 MAGEC1 PDZD2 CSRP1 ECM1 AS3MT MAGEA11 MFAP2 HAS1 PRDM1 ITGB8 SLC39A8 AXL SAMSN1 TIMP1 KREMEN1 HHIPL2 RFTN1 SNAPC1 SERPINE1 IL24 ABCG2 AKAP12 SLC7A2 OSBP2 IFIT1 MAD2L2 ANTXR1 APCDD1 ITGA11 TRPA1 IL13RA2 RFLNB OXCT1 GPR37 TMEM52B CHST6 DIP2C OSM SRGN AQP9 SH3PXD2A IQGAP2 PARP6 SYNGR3 SLC26A11 FHL1 PXDN IL7R PTGER4 RRAS LPL PREX1 CEMIP PLTP CHST13 FEZ1 DMBT1 ST3GAL4 CCDC80 EMP1 EVC2 ERAP2 CLIC3 PLOD1 TPM2 F2R PRKAR1A IFIT3 ST6GALNAC2 LDB2 CD200 GASK1B CCR10 DNAJC15 ROBO1 AKT3 MAGEA3 JAZF1 DLX1 TLE4 ARSG MMP2 MSC TBX18 C1orf21 CYBRD1 PDE3B EML2 CYP39A1 TGFBR3 SPOCD1 TCF7L1 SLC2A3 COL8A1 ABAT CHST2 NCF2 WDR41 MX2 NOD2 PLAAT4 TGFBR1 GSPT2 QPRT GNG11 PTPRM SLC46A3 ZNF503 CST7 SCD5 PCDH7 LGR6 ZEB2 CAVIN1 PID1 AVPI1 PHLDB2 DTX3 IFFO1 QPCT LRRC34 CAMK4 NDN ANTXR2 ULK2 LRCH2 GPR84 CGA HSD11B1 RBPMS2 RASSF8 PPARGC1A SMIM3 RPS4Y1 SLC16A6 WIPI1 BTBD3 CA9 IDH2 AGTRAP TMEM158 IFIT2 SH2D2A HOXB2 IGFBP7 FUZ MMP16 NR2F1 HOXC4 CYGB SLC39A6 HSD3B1 CXCL10 SNX10 NFE2 FCER1G SPINK6 EIF5A2 IGSF8 DTWD1 SLC2A10 PDLIM2 CCDC69 AHNAK NID1 BST2 SLC34A2 VGLL3 HOXA1 SH3RF3 SKIC3 RARRES2 TTC28 ABCA5 SPARC MED18 CPS1 IFITM1 ITGB3 HOXA5 EVI2A PCNX1 MAFB KRT81 PALM FOXF1 HERC5 OPTN RSAD2 PELO CALHM5 FAP CCDC28B SDC3 ANXA6 P3H3 SHISA2 ARG2 MCTP2 ST3GAL6 GLIPR1 SYNGR1 C16orf54 ZC3HAV1 CSNK1E TWIST1 ADAM19 COL15A1 LRMDA IGFBP5 FAR2 MSLN FSCN1 BST1 TBX3 MYO1F SGCE KYNU PLAC8 CNRIP1 COL5A1 PCOLCE DISC1 BEX1 SMARCD3 CYB5R2 PDE10A IL32 TOR4A PCSK1 MXRA7 S100P ZNF655 CARD16 NAA11 FZD8 MICB C5AR1 ZIC1 PIEZO2 IL11 C8orf34 CADM1 HOXD4 SLC2A6 ZCCHC24 GM2A CCL5 TGFB1I1 TMEM169 CHRNA9 DNER VIM FAM20C RNF217 IL1B BDKRB2 TNS4 POPDC1 CPEB2 HTRA1 PLPP7 ATP8B4 MAP1LC3A PODXL CLCN6 DRC8 FN1 OTUD1 IL18R1 EPB41L3 SERPINH1 TDO2 ELOVL3 PPBP BOK LTBP1 FPR2 HHAT HOXD10 RASIP1 SEMA3B EPHA4 NES APOBEC3G TLR4 VCAN SYNE3 FKBP1B LIN28B TCIM RHEBL1 PTPRG IDO1 DZIP1 TRPV2 MCAM BEX4 TYRP1 COL9A3 HOXD8 CLIC4 EFEMP2 COL4A1 NCAM1 HEY1 SNCA PDE4B FBN2 PTGIS GAS1 CTSO DLC1 CD55 LPAR1 C9orf72 PSTPIP2 DCBLD1 PAPPA SYDE1 CDKN1C PI3 FBXO2 TRIM36 SLC8A1 IDI1 HOXA4 FCGR3B IRS2 PDE3A FST MAGEC2 FOXD1 FBN1 RSPO3 COL12A1 APH1B BDNF WNK4 CXCL11 PTGR1 SERPINE2 IRX3 FOXO6 ZNF22 MATN2 ADAMTSL4 NRCAM SYNC DDX60 MSRB3 AKR1B1 PARD6B VEGFC FSTL3 LPCAT2 DDX3Y TNFSF9 CSF3 PHYH KRT17 GSDME KLHDC8B CDC42EP5 COL6A1 PLAT IL33 MAGEA4 TOB1 DOCK11 TMEM45A CCNA1 SEMA3C CSPG4 PLEKHO1 TSPY1 TDRD9 TYSND1 SERPINB9 EYA4 ANXA10 TFPI2 HBEGF HMBOX1 NID2 RIGI RUNX3 TSHZ1 MAP1B SMTN DCLK1 CCN2 MOCS1 TMEM255A SRSF6 RAB26 PPP1R18 SERPIND1 ADGRL2 LHCGR FGF2 OLR1 TFF2 DUSP4 OLFM1 CREM HMGCS1 GPX3 EYA1 SERTAD4 HTRA3 ITGA2 RNF43 GPSM3 MYLK FRMD6 CDH11 ARK2C PAX3 KDM5D TNFAIP6 MAGEA10 CAP2 MMP14 MAGEA6 TUB PYCARD TNFRSF11B PTGFR ARNT2 HFE NANOS1 ACOT13 GRAMD1B SEMA3A AOX1 CLMP MAGEA1 EMP3 INHBE NOTCH3 S100A12 AFAP1 PXYLP1 GNB4 EVA1C COL4A2 ERC2 TMPRSS3 THSD4 PPM1K SOCS2 CYP26B1 TNS2 TENT5C INSIG1 AEBP1 ZEB1 S100A4 OSCAR SOCS3 DHTKD1 PGF ENPP2 SERPINB6 PRAME L1CAM FERMT3 SERPINB2 CLEC2B OASL COL8A2 FMNL1 ZKSCAN7 APOC1 PDE7B SOX7 TMEM139 LHFPL6 RTP4 ALX1 MAGEA12 COL6A2 ANGPT1 SH3GL2 NTRK1 EMP2 USP9Y SP8 GLI3 KLF9 COL4A6 LRIG1 MAP7D2 GNE MLLT11 EMILIN1 PECAM1 BASP1 FUCA1 CMBL BMP1 ADGRE2 CFD DKK1 MESP1 ADGRG3 QKI SNAP25 PIK3CD PRRG1 KRT34 MRC2 IRX5 FLI1 NPTX1 B3GLCT CD70 PTPRO LIMCH1 GPR161 ANPEP ADGRA2 CYP11A1 ADARB1 MAOA SCG5 CAND2 REN RBMS3 HOXC6 SPANXC APIP PLD1 B3GALNT1 CCN4 CXCR4 IFITM2 EPSTI1 EMILIN2 MARVELD1 SFRP1 IGFBP4 LUM STON1 SUSD2 WIPF1 NAP1L5 NR2E1 SH3BP5 RARRES1 SLC1A3 ISG20 FBXO6 SPHK1 SIRPB1 DMD CDKN2B SNRPN CSGALNACT1 FYN MFAP3L VSIR RBM24 GK LAMA4 HACD4 EXOSC6 ADAMTS3 SNU13 CXCL8 PLAGL1 TIMP2 MYL9 KCTD12 GK3 LGALS12 ADAMTS1 DUSP1 EFNB3 PDGFA CASZ1 PTX3 CETP KLF12 HOXD3 BDKRB1 ORAI3 MMP1 C3AR1 PASD1 TMC6 MOCOS LGALS1 SCARA5 MARK1 CMPK2 S1PR3 STEEP1 LPXN LIX1L SLC6A15

Column: NIHMS382267-supplement-4.xls-ER2_Downregulated-Gene_Symbol
Caption: we profiled the ER1-3 sublines as compared to parental HCC827 cells by genome-wide microarrays (**Supplementary Table 3**)
Genes (50): CALHM6 ADH1C SLC60A1 TSPAN2 DNM3 SMPDL3A DEFB1 FGF13 SGK2 SCIN DOCK4 FOXQ1 SLC7A7 AGR2 ACP5 ZG16B RARRES1 PKIB HGD ANXA1 ADAM28 SOX2 CXCL6 CYP3A5 PPFIBP2 C9orf152 SELL KIT ID4 F5 LANCL2 CYP2C18 ANKRD36B SFXN3 GJA1 C9orf57 LYPD6B FRMD3 PRODH KLK10 WDR72 MMP7 C4BPB TRPC6 MACC1 MECOM TRIM59 LY96 AZGP1 DDC

Column: NIHMS382267-supplement-4.xls-ER3_Upregulated-Gene_Symbol
Caption: we profiled the ER1-3 sublines as compared to parental HCC827 cells by genome-wide microarrays (**Supplementary Table 3**)
Genes (35): AFAP1L2 NKD2 DUSP5 ISM1 VXN ABCB1 VEGFA SLC2A3 AXL MOXD1 KRT86 ALDOC PMP2 PLAC8 SLCO4A1 FAR2 CST7 IL23A GLIPR1 DDO MAGEB6B NIBAN1 GFI1 CLIC3 FHL1 BEND6 TUBB2B PPP1R18 G0S2 PXYLP1 STX1A DNAAF11 MAGEB2 PIM1 BCL6

Column: NIHMS382267-supplement-4.xls-ER3_Downregulated-Gene_Symbol
Caption: we profiled the ER1-3 sublines as compared to parental HCC827 cells by genome-wide microarrays (**Supplementary Table 3**)
Genes (83): ACSL1 AMOT TGFA SIPA1L2 TNNC1 SLC27A2 PGM5 COL4A1 YBX2 TSPAN8 TMEM70 EVL IRX3 PLA2G10 SERPINB5 LRP3 RNF144B FGFBP1 ST8SIA4 PTHLH MAGEE1 LMO3 PRODH FAM43A RGCC RIMKLA CTDSPL OAS1 EHF SMCO4 MYB CSRP2 HES6 ODAD4 ACOT4 PDGFD BCO1 STAT1 VGLL1 VASH2 PRRX2 FBLN1 RFTN1 GLDC TP63 MSRB3 S100P STOM MX2 RGS4 DEPTOR ADGRG2 CTSV SOX21 IFT57 TSPAN33 WARS1 ADGRF5 STX19 C5 PPP1R14D ASRGL1 SOX2 EGR1 OAS3 NOVA1 TSHZ1 LAMP3 CD70 FMO5 OXTR KRT4 GUCY1A1 VTCN1 DOCK10 TSPAN10 ENPP4 OAS2 SLC16A9 SOCS2 IFI27 CEACAM6 OSBPL5

Column: NIHMS382267-supplement-2.xlsx-Genes_upregulated-Gene_Symbol
Caption: 21 genes were increased (≥1 log2 fold change) specifically in the erlotinib resistant tumors (**Supplementary Table 1**)
Genes (19): LIX1L MDFIC CAV1 FLNC COL6A1 DPYSL3 KCNJ13 HMGA2 PLAC8 HMGA1 APOBEC3B TES CBX6 GNG4 MXRA8 ABCB1 CALB2 AXL CAV2

Column: NIHMS382267-supplement-2.xlsx-Genes_downregulated-Gene_Symbol
Caption: 21 genes were increased (≥1 log2 fold change) specifically in the erlotinib resistant tumors (**Supplementary Table 1**)
Genes (378): ISG15 CXCL14 GPX2 IL1RAP TRIM22 IL7 FXYD3 CXCL10 FUT3 GPR157 TNFRSF11A CX3CL1 CCL28 GJB6 SPRR1A SPRR2B ANGPTL4 CRABP2 CYP1B1 PLXND1 MSX2 APOL1 ABCA12 IGFBP7 ADM ZSCAN4 MAF TNC CIMAP1B IFITM3 KCNJ15 LPAR1 RDH10 P3H2 CEMIP NPNT CLRN3 SEMA6A CPXM1 CXCL11 ULBP2 LDLR EBF4 FN1 KRT14 OAS2 OAS1 KMO PTPRD GLRX CASP1 FGG TTC39B OAS3 TP63 DUSP9 LIMCH1 AIM2 DSG3 MAFB KRT6B C3 TMEM40 MMP12 ATP7B ADGRF4 KCND3 PAG1 IFITM1 STC1 STOM NLRP7 TMEM45A SPRR3 CCL5 FGB CCL20 S100A7A GAL3ST1 KCNK3 CD74 KRT15 TMPRSS3 CDH6 NDRG1 CACNA1D PLAT PPP2R5B GPNMB S100A7 GDF15 BMP2 USP18 IL1B PPFIA4 DIPK1A COL13A1 IL1A CLEC2B GNAI1 LRRC19 BATF2 CFH TC2N KIT KITLG TNFSF10 TRIM15 KRT6A HELZ2 ARL4D EFHC2 ANG TFCP2L1 DUSP4 PID1 TAF9B PRDM1 CP DNAH11 RSAD2 EGLN3 DDIT4 PFKFB3 VAMP4 KCNQ1 RNASET2 SGK1 TREM1 SLITRK6 SLPI TARS3 MCTP2 TRIM14 EBI3 ACSL1 IL1RN ROS1 DIRAS2 KRT17 PLA2G4A CXCL2 NR1H4 MOB3B STS ATP10B MN1 PCDH9 BST2 CATSPERB ID1 CORO2A MAB21L3 IFIH1 ERO1A CSTB APOL6 LY6D ARRDC3 LYNX1 S100A8 DTNA STAT1 SAT1 DST CHSY1 GPR15LG MMP1 LYPD6B IFNGR1 TCN1 GLDC STARD4 ATP1B1 XAF1 SIPA1L2 TTC9 NOTCH3 UBE2L6 PFKFB4 GDA TYMP RAB27B INSIG1 TRIM9 AKR1B10 FA2H SMCO4 MMP13 FAT2 TFRC IFIT1 SHC2 TBX15 NME7 FGA CMPK2 IFI44 CAPNS2 ARHGAP30 NRARP VSNL1 CPE TCIM TRPC6 MMP10 IFIT5 SERPINB13 SLC6A8 SOCS1 CRP HAS3 GPR68 GSDMC SPDEF HLA-DQA1 HS3ST1 KRT13 BHLHE40 DUSP6 SOX7 TFPI2 DNER COL5A1 CTSC NOX1 HLA-DPA1 RHOV CISH CLCA2 JAG1 TNS4 SPTSSA TLL2 KRT5 ZCCHC2 PGLYRP4 GJB2 GJB5 MAMDC2 NPC1L1 KCTD12 CYP27B1 FOS BBOX1 PAEP FUT4 GCNT3 MUC5B GNE C1orf21 CXCL5 DAB2 SREBF1 SUCNR1 SEMA4B DOCK8 GBP6 DNM3 MMP28 CARD16 TPK1 CSGALNACT1 RNF183 S100A9 TRIM29 EPSTI1 OSGIN2 PPP1R3C RNASE7 PTHLH FGFR3 S100A12 A2ML1 PCDH7 NEURL1B SIDT1 FRMD3 ANKRD37 SLC2A13 SUSD4 SECTM1 SDC1 KCNC4 S100P SEC24D IFI6 SLC46A3 PTGS2 GBP1 SPRY1 NCKAP5 OLFM4 PIK3R1 TRIB2 PRLR ETS2 CLEC7A VLDLR SESN3 IFT70A SNCAIP LYN NHERF1 ANXA13 HLF SFN LAMP3 HLA-DRA S100A2 MMP3 IGFBP2 EMB TIMP3 RIMKLB GALNT4 IFITM2 COL7A1 IVNS1ABP C5 VCAM1 PCSK9 CSTA IFI27 DEFB1 CXCL8 MX2 GRHL1 DCDC2 SLC6A12 KRT16 SLC16A10 FUT6 MFSD2A CYP2C18 MARK1 CDKN1A HERC6 FAM20A SPRY2 CCR1 SCD RAPGEF5 MX1 SPRR1B MPZL2 TFF1 IFI44L PGF ST3GAL1 PARM1 PPP1R1B ALPG KCTD11 SPAG4 ADAMTS9 TMEM65 PADI3 THBS2 SLC6A14 ACKR3 CXCL1 IGFL1 IFI16 XDH EPHB1 COBLL1 IER5 SLC43A2 ZNF750 RASGRP1 TENM2 CD14 PI3 IRF7 HABP2 IL36G EFS
